Paper: PMC12806490
Source: Rummagene, which extracts columns of genes from supplementary tables. Genes are given as human symbols even where the study used another organism, and not in the table's order.

Column: IMO2-2-e70011-s002.xlsx-S6-Unnamed_2
Genes (11): RPS15, RPS16, RPS17, RPS18, RPS19, RPS20, RPS21, RPS23, RPS24, RPS25, RPS26
